Paper: PMC10756128
Gene lists read by software from the paper's tables and supplementary files (Rummagene). Names were converted to human gene symbols, whatever the organism studied; row order is not kept.

Column: aging-15-205306-s002.xlsx-Supplementary_Table_2-Supplementary_Table_2_Feature_genes_of_each_NMF_cluster_in_CAFs; aging-15-205306-s002.xlsx-Supplementary_Table_2-Unnamed_6
Caption: treated with PD-(L)1 and containing clinical traits were downloaded: IMvigor210 [22], and GSE78220 [23]. **Supplementary Table 1**
Genes (334): RPL26, NDFIP1, TUBA1A, UBB, PRRX1, TGFBI, KLHDC2, COL4A2, TPT1, SERPINE2, CTHRC1, CANX, CIB1, SPIDR, TPM4, RCN2, SUGCT, RPS27, MT1E, RND3, RNF11, PHLDA3, FKBP9, AEBP2, HNRNPF, RASL11B, COQ8A, TMBIM1, RPL12, TSPAN4, EPHA3, ID4, LTBP1, FXYD1, FOLR2, HSPA8, BRI3, SCG2, E4F1, GOLGA2, GAPDH, COL8A1, TPRA1, YIPF5, DIO2, PIK3R1, ZFAND6, SLC41A3, RPL37, PGAM1, WASHC1, NET1, USP53, SCAPER, CDC37, TNFRSF12A, ABHD14A, PBX1, MGP, CALM2, LRPAP1, ERH, NES, UBE2N, LDLRAD4, SPON2, RCN3, PSMD11, PPP2CA, FNTA, PCNP, SERPINE1, MLEC, KDELR3, SYNPO2, NMRAL1, DYNLT1, GRB2, CIRSR, TUFM, ILK, C1orf198, CCT6A, SPSB1, PSMC5, JTB, RARRES1, PACSIN2, FAM217B, MAP2K7, HLA-DRA, WNT5A, RPS10, COL1A2, DEGS1, FXR1, RSF1, ANAPC7, H2AJ, RPS27A, CTBP2, IMP4, NGRN, GAS1, RPS23, LYZ, DKK3, TSPAN13, CAMK2N1, TMED7, RNPEP, S100A13, DNAJC15, BGN, FHL1, PITPNA, DHPS, ASPN, COL10A1, KDELR2, ITGA11, VCP, RPL17, UBE2D3, MYL9, HSPE1, NDUFA12, CALCOCO2, SEC13, RPS13, EIF2A, SDE2, FBXW11, PPP1CB, PRSS23, ZDBF2, EIF4A3, SYNCRIP, TPST2, DDT, HTRA3, COX7C, EFEMP1, TPM2, PSMD3, CTSF, FKBP10, RSL1D1, RPS12, ERI3, WFS1, DPT, WDR83OS, LUZP2, MORF4L2, RPL14, TMEM115, MRPL51, APOL1, LAPTM4A, NTMT1, IGFBP4, MLLT11, COL21A1, ACTB, CRTC3, C3, TMEM214, DCAF12, COL3A1, CNN3, RPS27L, CMC1, NMD3, MT-ND6, DPM3, CHD9, COL1A1, TVP23B, TSPAN6, RAB7A, IPO7, KLF10, RRBP1, BLOC1S4, SRSF2, UQCRB, FSTL1, USP11, LMO4, NEU1, TUBB, CCN2, GEM, CHID1, FBN1, SPPL2A, PI4KB, EPDR1, MFAP4, VCAN, DNASE2, POSTN, GADD45B, F2R, MXRA8, MIF, UQCR10, LMCD1, PARK7, RPLP1, PLPP3, CUTA, ATP6V1E1, TMEM181, TOMM7, ETS2, PRKAR1A, ARPC4, NFKBIZ, MITD1, RAPGEF5, CEBPB, PSMF1, VEGFB, TAGLN, NOTCH3, EIF4E, PSMD4, ARHGDIA, CLMP, HES4, AP2M1, NDUFB11, NSMCE3, FAM177A1, PRDX1, PSMC2, CDKN2C, RELA, RAB5C, PDLIM3, ELN, ZC3H15, CLIC1, FHL2, NXT1, ATP6AP1, CLEC11A, NDUFS6, COL6A3, TSC22D1, OS9, NABP2, NUCB2, ANKRD11, GPKOW, CCDC146, ACTA2, PLEKHA1, TRA2B, TTC1, RPL39, COL4A1, GPS1, OAZ2, NDUFA13, MTDH, RB1CC1, RPL36AL, SULF1, DERL1, BEX3, MEAF6, MAML2, NDN, DYNLL1, PRNP, TNFRSF19, KCNS3, TRIM44, COL5A2, SOCS5, DHX9, SFRP2, HPS5, C1orf122, TNIP1, EXOC5, MAGED2, TGFB1, CREB1, VCAM1, GTF3C6, VGLL3, SCAND1, HSP90AB1, TFG, AXL, FBLN5, PLS3, COL6A2, AKR1A1, CBX3, RPS21, PTMS, TXNIP, COL5A1, RRAGA, ARCN1, LEPR, IMP3, PLEKHA2, ATG3, SFRP1, CEBPD, SELENOM, ANGEL2, PPP1R14A, NDUFA8, CHMP3, FYTTD1, SLC25A6, TUBA1B, PLA2G2A, HDAC2, RPS11, XPA, MAP4K5, FIBIN, VSNL1, DYNC1I2, CCDC80, C11orf96

Column: aging-15-205306-s002.xlsx-Supplementary_Table_4-Supplementary_Table_4_Feature_genes_of_each_NMF_cluster_in_CD8_T_cells; aging-15-205306-s002.xlsx-Supplementary_Table_4-Unnamed_6; aging-15-205306-s002.xlsx-Supplementary_Table_5-Unnamed_3
Caption: treated with PD-(L)1 and containing clinical traits were downloaded: IMvigor210 [22], and GSE78220 [23]. **Supplementary Table 1**
Genes (124): RAB5B, RPL26, CACYBP, BPGM, CEBPZ, DRAM2, CCSER2, DPY30, UBA52, BTN3A3, DDOST, TUBB, METTL9, CCT4, PLS3, COTL1, NANS, XPC, CSAD, CDKN1B, PAN3, UQCRFS1, GLUD1, UHRF2, RPL27A, TSC22D3, ASCC2, RETREG3, TXNDC17, SNRPD3, PCBP1, RPS8, PCNA, HNRNPA0, ROCK1, DAZAP1, HLA-DQB1, AGPAT2, SERINC5, TECR, PTGER4, SPARCL1, RFFL, VPS4B, PCM1, TUBA1B, POLR1D, PRPF8, SDHAF3, IFI27L2, MPC2, RPS27A, PPM1A, ASPH, MDH2, TUBA1A, RPS7, JUN, TUBA4A, TALDO1, SELL, PRKAA1, KRT10, MIF, DBI, ZBTB24, SPINK1, DDB2, PEPD, NKG7, NSD1, RPS19BP1, SAR1B, MBD4, RPL18, DUSP23, IMMT, RPS15, VOPP1, ABHD17A, DCTD, CD2, MICOS10, RALGAPA1, CAPZA2, IRF7, VIM, SSNA1, CORO1B, FBXO32, DYNLL1, NT5C3B, ANXA5, SSBP1, MT1X, NCKAP1L, RCAN3, IDI1, MLLT6, NHERF1, AURKAIP1, NDUFV2, PIM2, NOP53, RBX1, KLHDC2, GNPAT, RNF11, DECR1, RBM26, LCP1, ZFAND5, SNRPG, CCNC, EMC3, LRCH4, MRPL54, BZW1, GATA3, PPP1R12A, BEX3, TSC22D1, SF3B5, TMEM123

Column: aging-15-205306-s002.xlsx-Supplementary_Table_5-Supplementary_Table_5_Differentially_expressed_genes_DEGs_in_each_aggrephagy_subtype
Caption: treated with PD-(L)1 and containing clinical traits were downloaded: IMvigor210 [22], and GSE78220 [23]. **Supplementary Table 1**
Genes (328): GOLGA2, MFAP4, RB1CC1, MITD1, ELN, C1orf198, PRRX1, MT-ND6, PIK3R1, TVP23B, DHX9, SOCS5, USP11, RSL1D1, CAMK2N1, DHPS, PPP1R14A, BGN, TPT1, RPS27L, NMD3, RPL12, MAGED2, RPL14, DDT, RARRES1, RRBP1, POSTN, NDUFA13, PARK7, RPL39, TGFBI, RELA, CTBP2, RNPEP, ANKRD11, PSMD11, COQ8A, SFRP2, DYNLT1, TSPAN13, RRAGA, NDUFA12, CMC1, OAZ2, SLC25A6, COL8A1, HTRA3, TOMM7, CLMP, FBLN5, AKR1A1, APOL1, DIO2, WDR83OS, TNIP1, BEX3, TMEM115, FIBIN, OS9, BRI3, COL4A2, ABHD14A, AEBP2, RPS12, TXNIP, KLF10, PRNP, TSPAN4, BLOC1S4, DPT, COL6A3, FKBP10, CEBPB, GRB2, NDUFA8, HSP90AB1, CREB1, SDE2, YIPF5, CCT6A, MGP, TTC1, COL1A2, PTMS, UBB, PLEKHA1, VCP, IMP3, KDELR2, EIF4E, PGAM1, RPS13, TNFRSF12A, COL5A1, TSPAN6, LEPR, SPSB1, NDUFB11, RCN2, ID4, MRPL51, SLC41A3, ERI3, PSMD4, COL4A1, TUBA1A, CBX3, CALCOCO2, NSMCE3, FXYD1, ANGEL2, RASL11B, ETS2, SUGCT, SPPL2A, AP2M1, LMCD1, RAB7A, CCDC80, ILK, CHID1, NUCB2, CUTA, TSC22D1, CIRSR, COL10A1, LTBP1, RPS23, MLLT11, RND3, RPL26, VEGFB, ITGA11, DKK3, PLPP3, ERH, TMEM181, UQCR10, RPS27A, GPKOW, TPM4, ASPN, PSMC2, ACTB, IMP4, NET1, HPS5, NFKBIZ, EFEMP1, PITPNA, PCNP, MLEC, CHMP3, TAGLN, ZFAND6, TUBA1B, FKBP9, SPIDR, RPL37, COL5A2, C11orf96, FAM217B, SYNPO2, COL6A2, NDFIP1, S100A13, RPS10, TPM2, SCAND1, VCAM1, FAM177A1, NDUFS6, NDN, GAS1, MAML2, VCAN, UBE2N, TRIM44, MAP4K5, SEC13, TPST2, CALM2, HSPA8, PLA2G2A, FNTA, CHD9, TMBIM1, IGFBP4, ARCN1, JTB, FOLR2, KLHDC2, RAB5C, HES4, MYL9, SCAPER, GEM, TPRA1, LDLRAD4, EXOC5, PRSS23, TFG, CCN2, DNASE2, FSTL1, GTF3C6, VSNL1, RPS27, RAPGEF5, TRA2B, HNRNPF, MEAF6, PBX1, DNAJC15, DYNC1I2, CANX, PI4KB, KCNS3, ARHGDIA, HDAC2, PACSIN2, WASHC1, PLEKHA2, COL3A1, WNT5A, ZDBF2, FBXW11, DCAF12, UBE2D3, GAPDH, TGFB1, RPS11, C3, PSMC5, DYNLL1, MIF, F2R, ZC3H15, RPLP1, NEU1, ATG3, ACTA2, RPL17, COL21A1, CLEC11A, CDC37, MXRA8, NES, ATP6AP1, EIF4A3, TUBB, RPS21, SYNCRIP, H2AJ, DERL1, MTDH, EPHA3, ATP6V1E1, VGLL3, DPM3, CNN3, PRDX1, GPS1, CTHRC1, AXL, MAP2K7, SERPINE1, PLS3, WFS1, RNF11, EIF2A, CDKN2C, EPDR1, NXT1, RSF1, XPA, FYTTD1, LUZP2, SULF1, SRSF2, UQCRB, SERPINE2, PPP2CA, TUFM, TMEM214, RCN3, NOTCH3, SCG2, COL1A1, COX7C, ANAPC7, PPP1CB, SFRP1, MORF4L2, TNFRSF19, CLIC1, FBN1, LAPTM4A, PDLIM3, MT1E, NMRAL1, RPL36AL, PHLDA3, E4F1, PSMF1, HSPE1, LMO4, SELENOM, CTSF, PSMD3, KDELR3, IPO7, NGRN, CEBPD, CCDC146, PRKAR1A, GADD45B, C1orf122, FHL1, FHL2, NABP2, SPON2, CIB1, NTMT1, USP53, LRPAP1, DEGS1

Column: aging-15-205306-s002.xlsx-Supplementary_Table_5-Unnamed_7
Caption: treated with PD-(L)1 and containing clinical traits were downloaded: IMvigor210 [22], and GSE78220 [23]. **Supplementary Table 1**
Genes (105): H1-2, TMEM9, NDUFB2, EIF5A, CDK4, PSMA2, C11orf96, PIGF, MRPS26, SLC35H1, TIMM10B, CFAP410, CYC1, CGGBP1, PSMA4, TAOK3, MGLL, CTSD, MAGED1, TMEM92, ENY2, YWHAQ, SELENOM, MCUR1, MRPL52, PLPP5, HIP1R, RAN, PSMC4, CHCHD2, LSM4, PSMB3, HMOX1, BLVRB, ATXN2, CRTAP, ME2, UBE2S, EIF3F, SNF8, NT5DC1, TMEM129, MT-ND4, GCN1, NUCB2, LYZ, ANXA7, EEF2, P3H2, SERINC3, TRPT1, MT1X, CALM2, DSG2, SMIM19, MORN2, CAPRIN1, NRGN, HADHB, ARPC3, IGF2R, NARS2, FNIP1, CIB1, COX7A2, ST3GAL5, QKI, GJA1, MLF2, UQCRB, MRPL42, DNPH1, PFN1, SEMA4A, TUBA4A, PSMA5, DESI2, MT-ND5, TOX4, VIM, CDK2AP2, GPRC5C, UBLCP1, CHMP7, MT-ATP6, CFAP298, RAB11B, DGCR6L, COXFA4, RAP1A, MTIF3, HMGCL, PARK7, PPIE, ZNF511, FH, UQCC5, IFT57, ZNF593, ADGRD1, HDDC2, TSTD1, DYNLL2, PSENEN, CMTM6

Column: aging-15-205306-s002.xlsx-Supplementary_Table_8-Unnamed_1
Caption: treated with PD-(L)1 and containing clinical traits were downloaded: IMvigor210 [22], and GSE78220 [23]. **Supplementary Table 1**
Genes (535): NTMT1, TRPT1, BLOC1S4, RPS10, SSBP1, NARS2, COL4A2, C1orf198, CTBP2, ANXA5, TPST2, ZC3H15, TMEM129, CTSD, DAZAP1, DGCR6L, TSC22D1, MFAP4, RNPEP, CHMP3, RPS7, DYNLT1, RAB7A, EIF4A3, DHX9, NDUFA13, HNRNPF, PRDX1, HES4, VOPP1, FBXO32, TAOK3, UBE2D3, CYC1, DDOST, PEPD, ERH, MICOS10, EEF2, NT5DC1, COX7C, RELA, TUBA1A, TPT1, CEBPZ, TUBB, MXRA8, FH, NES, C3, CCSER2, MT1E, ZDBF2, RCN3, FAM217B, FYTTD1, IRF7, TPM2, LYZ, RSF1, SLC25A6, AEBP2, TNFRSF12A, POLR1D, DNPH1, BPGM, ASCC2, RPL14, HPS5, MT-ATP6, SDHAF3, MORF4L2, HSPA8, SERPINE1, LAPTM4A, PPM1A, LSM4, CHD9, MT-ND4, PITPNA, LCP1, PSMD3, XPA, TMEM214, NOP53, MYL9, NDUFB2, PSMC5, RBM26, NMD3, OS9, NFKBIZ, RALGAPA1, JTB, F2R, TVP23B, VPS4B, NDUFB11, GCN1, FOLR2, EIF2A, PRKAR1A, GPRC5C, RAB5B, PGAM1, UQCRFS1, MRPL54, CCT4, FNIP1, CLIC1, RPS19BP1, IFI27L2, PSMD4, CLMP, UQCC5, FXYD1, COL6A3, SELENOM, MAP4K5, TMEM181, COL1A1, VGLL3, CSAD, ZFAND5, SPINK1, PBX1, PCNA, ROCK1, PLS3, DYNC1I2, SNRPD3, SPARCL1, USP11, NUCB2, NDUFS6, POSTN, LUZP2, IGFBP4, RAPGEF5, MITD1, KCNS3, TMBIM1, SNRPG, PSMA4, PLPP3, HLA-DQB1, OAZ2, SPSB1, MTDH, IMP4, TUBA4A, TMEM123, CCT6A, C1orf122, UBLCP1, SERINC3, CACYBP, TALDO1, NDFIP1, SPIDR, DCAF12, RAN, GOLGA2, NSMCE3, RPS27, H1-2, CHCHD2, CUTA, EIF5A, ABHD14A, HMGCL, RFFL, FBXW11, COTL1, ELN, SCAPER, ZFAND6, NANS, GNPAT, CDC37, DECR1, SOCS5, MEAF6, DSG2, NDN, RBX1, FSTL1, AURKAIP1, DNASE2, P3H2, EIF4E, UHRF2, RPS21, RPL26, ERI3, ASPN, GAS1, RCAN3, DNAJC15, SYNCRIP, NMRAL1, PSMA2, GATA3, ZNF511, GTF3C6, UBB, TIMM10B, MLLT11, TXNIP, GEM, MGP, CHID1, IPO7, CD2, FBLN5, IMMT, TMEM9, RPS27L, NET1, PSMB3, PPP1R12A, FBN1, CALM2, GAPDH, NXT1, ARPC3, YWHAQ, PSMA5, MRPL51, CFAP298, DPY30, COL21A1, TECR, ENY2, PPIE, RSL1D1, ZBTB24, PRKAA1, RETREG3, SUGCT, RPS15, WASHC1, MORN2, MAML2, COL6A2, ACTA2, PRNP, UBE2N, CAMK2N1, PRRX1, VIM, MT1X, ATP6AP1, CCDC80, VCP, DIO2, HNRNPA0, MCUR1, DBI, RARRES1, TFG, RCN2, EMC3, FKBP9, UQCRB, ITGA11, AXL, ANKRD11, PFN1, CFAP410, PARK7, NHERF1, MBD4, PTGER4, PPP1CB, HIP1R, RPS13, TSTD1, CTSF, TRIM44, TRA2B, UQCR10, ARCN1, COL8A1, COQ8A, UBA52, KRT10, CCN2, MTIF3, MT-ND6, DERL1, NABP2, RPS11, PCNP, RAB11B, PIK3R1, HDAC2, DYNLL2, NKG7, COL1A2, HMOX1, GJA1, NEU1, GLUD1, TPRA1, COL10A1, SCAND1, COL5A2, E4F1, MGLL, TUFM, ID4, SEMA4A, PPP2CA, VCAM1, TPM4, PRPF8, PCM1, CIRSR, IGF2R, PSMD11, EPHA3, LMCD1, GPS1, AP2M1, DPM3, WFS1, DHPS, HTRA3, PCBP1, IFT57, PLEKHA1, PPP1R14A, VCAN, PLEKHA2, TMEM115, RPL37, H2AJ, FKBP10, GADD45B, LDLRAD4, VEGFB, CCDC146, CLEC11A, TSPAN13, SF3B5, MRPL52, MRPS26, TGFBI, SLC41A3, RNF11, COXFA4, MDH2, SRSF2, PSMC4, CEBPD, METTL9, PSENEN, DESI2, WNT5A, RRAGA, TSC22D3, KDELR3, YIPF5, LTBP1, JUN, MRPL42, HDDC2, SPPL2A, QKI, PLPP5, DCTD, S100A13, CORO1B, ATP6V1E1, RRBP1, ILK, CIB1, ME2, KDELR2, KLHDC2, UBE2S, SPON2, EPDR1, IDI1, ETS2, COX7A2, DDT, NT5C3B, AGPAT2, COL4A1, NDUFA12, GPKOW, DDB2, TXNDC17, FIBIN, CANX, TUBA1B, AKR1A1, SELL, TGFB1, MPC2, ATXN2, GRB2, RPS8, FNTA, SNF8, PHLDA3, MAGED1, CDK2AP2, SFRP1, FAM177A1, CREB1, LEPR, PDLIM3, ATG3, MT-ND5, TOMM7, RPLP1, CMC1, SERINC5, LRCH4, USP53, CMTM6, PLA2G2A, RPS27A, PACSIN2, SFRP2, RASL11B, SCG2, NDUFV2, SERPINE2, SYNPO2, KLF10, WDR83OS, RPL39, MIF, DUSP23, CAPZA2, CHMP7, MLEC, BTN3A3, PIGF, RB1CC1, NSD1, RPL17, RAB5C, CAPRIN1, VSNL1, HSPE1, RPL12, CGGBP1, CNN3, TSPAN4, BGN, RND3, COL3A1, SAR1B, CDKN2C, RPS12, TOX4, SEC13, BLVRB, APOL1, DPT, CTHRC1, LRPAP1, ARHGDIA, FHL2, XPC, ANGEL2, PTMS, HSP90AB1, C11orf96, ST3GAL5, NOTCH3, SMIM19, SDE2, NGRN, SULF1, HADHB, EIF3F, PIM2, ABHD17A, MAGED2, CEBPB, ZNF593, DKK3, CBX3, DRAM2, TMEM92, TAGLN, TSPAN6, CALCOCO2, RPL18, MLF2, ASPH, PI4KB, ANXA7, BRI3, DYNLL1, RPL27A, RAP1A, NRGN, NCKAP1L, CDKN1B, EFEMP1, RPL36AL, CDK4, PSMC2, CRTAP, FHL1, PAN3, ANAPC7, MAP2K7, BZW1, DEGS1, COL5A1, CCNC, TNFRSF19, SSNA1, EXOC5, ACTB, TNIP1, BEX3, PRSS23, RPS23, NDUFA8, ADGRD1, PSMF1, SLC35H1, LMO4, MLLT6, TTC1, IMP3
